Source: Rummagene, which extracts columns of genes from supplementary tables. Genes are given as human symbols even where the study used another organism, and not in the table's order.

Genes (24): KMT2C KMT2D EP300 TYK2 CREBBP USP6 PTPN11 ASXL1 IDH2 TET2 NF1 ATM SETD2 KMT2A TP53 BCOR ARID1B KIT CBLB ARID2 ARID1A PAX5 NCOR2 APC
Column: 41408_2021_516_MOESM4_ESM.docx-0-Supplementary_Table_1_Clinically_significant_pathogenic_variants_and_variants_of_unknown_significance_from_3_pairs_of_samples_3
Caption: analyzed by next generation sequencing (NGS) for genomic alterations and clonal relationship. Supplementary Table **1**  Supplemental Tables

Paper: PMC8253853
